Paper: PMC8773885
Gene lists read by software from the paper's tables and supplementary files (Rummagene). Names were converted to human gene symbols, whatever the organism studied; row order is not kept.

Column: cells-11-00189.nxml--Gene_Location_dbSNP
Genes (8): ADH1B, ALDH3A2, POR, PPARD, SLC19A1, SLC28A1, SLC28A2, SLC29A1
